Paper: PMC4390364
Source: Rummagene, which extracts columns of genes from supplementary tables. Genes are given as human symbols even where the study used another organism, and not in the table's order.

Column: v1.xml-Table-Chemokine_ligand
Genes (41): CXCL11, CXCL16, CCL5, CCL22, CCL19, CX3CL1, CXCL6, CXCL8, CCL7, CXCL13, CCL24, CCL13, PPBP, CCL11, XCL2, CCL14, CXCL9, CCL23, XCL1, CCL3, CCL15, CCL17, CXCL2, CCL16, CCL1, CXCL5, CCL8, CCL2, CXCL17, CCL21, CCL4, CCL18, CXCL1, CCL27, CXCL12, CXCL10, CCL25, CXCL14, CCL28, CCL20, CCL26

Column: v1.xml-Table-Chemokine_receptor_s
Genes (15): CCR4, CCR7, XCR1, CCR6, CCR10, CXCR5, CCR1, CX3CR1, CCR9, CCR2, CXCR6, CXCR3, CXCR2, CCR8, CCR3
